Paper: PMC4496679
Gene lists read by software from the paper's tables and supplementary files (Rummagene). Names were converted to human gene symbols, whatever the organism studied; row order is not kept.

Column: biomolecules-05-00412.nxml--AUBP
Caption: directed kinases (MAPKs, CDKs and FA/GSK3) and others (AMPK, PKCs, PKA, CKs, and PI3K/AKT) (**Table 1**)  AUBP phosphorylation, potential Pin1 binding sites and target mRNAsAUF1BRF1DAZAP1hnRNP CHuRKSRPLa (SSB)NF90NucleolinSLBPTIA-1/RTTPYB1
Genes (7): BRF1, DAZAP1, HNRNPD, ILF3, KHSRP, SLBP, YBX1
